Paper: PMC9305354
Gene lists read by software from the paper's tables and supplementary files (Rummagene). Names were converted to human gene symbols, whatever the organism studied; row order is not kept.

Column: mmc3.docx-0-Marker
Genes (22): IL7R, PECAM1, B3GAT1, CD38, KLRB1, FAS, IL2, CD86, TIGIT, CD80, CD4, CD19, CTLA4, CD8A, IL4, CD27, CCR2, CD28, CCR5, FOXP3, IL17A, CCR7
